Source: Rummagene, which extracts columns of genes from supplementary tables. Genes are given as human symbols even where the study used another organism, and not in the table's order.

Genes (5): YAP1 MAP2K7 CDK7 BRD4 KDM1A
Column: jpm-12-01544.nxml--Target
Caption: representative therapeutic approaches and representative drugs that are undergoing clinical trials (Figure 5 and **Table 1**)  Representative potential drugs targeting the Hippo pathway undergoing clinical trials. Potential drugs undergoing clinical trials were searched using “head and neck cancer” or “solid, unspecified” terms using the Pharmaprojects intuitive interface of Citeline. Drugs shown as “Preclinical” were removedTEADYAPCDK7MEKBRD4LSD1Src

Paper: PMC9604790
